Source: Rummagene, which extracts columns of genes from supplementary tables. Genes are given as human symbols even where the study used another organism, and not in the table's order.

Genes (319): ACAT2 ACIN1 ADAR ADNP AHNAK ALB ALDH1A1 ALDOA ALDOB ALYREF ARGLU1 ARID1A ARID3A ARID3B ARPP19 BCLAF1 BOLA2 BRD4 BTF3 BZW1 BZW2 C19orf53 CACYBP CALD1 CALM1 CALML5 CALR CBR1 CBX3 CBX5 CCNA2 CCT5 CD2BP2 CDC5L CDV3 CDYL CEBPZ CFDP1 CHD4 CHERP CNN2 CNN3 COPS4 CRABP2 CSRP1 CSRP2 CWC15 DDX17 DDX18 DDX21 DDX39A DDX39B DDX3X DDX41 DDX42 DDX46 DDX5 DECR1 DFFA DHRS7 DHX16 DHX9 EAF1 ECHDC1 EDF1 EEF1A1 EEF1G EEF2 EHMT2 EIF3D EIF3J EIF4G1 EIF4G2 EIF4H EMG1 ENO1 ENSA EP300 FABP5 FAM50A FKBP3 FLYWCH2 FUBP1 G6PD GAPDH GATAD2A GATAD2B GFAP GIGYF2 GTF2F1 GTF2I H1-2 H1-3 H1-5 H2AJ H2AX H2AZ1 H2AZ2 H2BC12 H2BC13 H2BC14 H2BC15 H2BC17 H2BC18 H2BC21 H2BC26 H2BC3 H2BC5 H2BC9 H3-3A H3C1 H3C15 H4C1 HCFC1 HDAC1 HDAC2 HDAC3 HDGF HDGFL2 HEXIM1 HLTF HMGA1 HMGB1 HMGN1 HMGN2 HMGN3 HMGN4 HNRNPA1 HNRNPC HNRNPD HNRNPF HNRNPH1 HNRNPK HNRNPL HNRNPM HNRNPU HSDL2 HSPE1 IARS2 IFI16 IK IKZF1 ILF2 ILF3 IRF2BP2 JMJD1C JPT1 JPT2 KHDRBS1 KHSRP KIF2C KRT1 KRT10 LAP3 LCP1 LDHB LEMD3 LGALS1 LRPPRC LSP1 MAGOH MAGOHB MAP2K4 MAPRE1 MBD2 MBP MDC1 MKI67 MNDA MPHOSPH6 MSN MTA1 MTA2 MYH13 NCDN NEFL NHLRC2 NOC3L NOLC1 NONO NOP2 NPM1 NSUN2 NUCKS1 NUCLEOLIN NUDT21 NUDT5 NUP133 NUP50 PABPC1 PABPN1 PAK2 PARP1 PCBP1 PCBP2 PCMT1 PCNP PDAP1 PDLIM1 PES1 PFKM PFKP PFN1 PGK1 PHC3 PHF6 PKM POLDIP3 PPIA PPIL4 PPM1G PPP1CB PPP1CC PPP1R2B PRAM1 PRCC PRDX1 PRKDC PRPF6 PSMA7 PSMC1 PSME3IP1 PTBP1 PTMA RACGAP1 RALYL RAN RANBP2 RB1 RBM10 RBM14 RBM17 RBM25 RBM39 RBMX RCC2 RECQL RFC1 RFC4 RIMS1 RPA1 RPL13 RPL14 RPL22 RPL24 RPL29 RPL5 RPS11 RPS23 RPS27A RRP1B RSL1D1 S100A11 S100A4 S100A6 SAFB SARNP SATB1 SET SF3A1 SF3B1 SFPQ SH3GL1 SIRT1 SIRT2 SIRT3 SMARCA5 SMARCC1 SMARCC2 SMC3 SNRPA1 SOD1 SPR SRP14 SRRM1 SRRM2 SSB STMN1 SUB1 SUMO2 TCOF1 TERF2 THOC2 THRAP3 THUMPD1 TKT TMA7 TMPO TMSB4X TOP2B TP53 TPM4 TPR TRIM28 TRIR TSSC4 U2AF2 U2SURP UBE2E1 UBE2M UPF1 VARS1 VIM WAS WBP11 WDR33 WIZ XPO5 XRCC4 YLPM1 ZC3H18 ZC3H4 ZMYM3 ZNF207 ZNF280C ZNF706 ZNFX1 ZRANB2 ZYX
Column: 41598_2025_96969_MOESM2_ESM.xlsx-Table_S2-Unnamed_1

Paper: PMC12015483
